Paper: PMC7542964
Gene lists read by software from the paper's tables and supplementary files (Rummagene). Names were converted to human gene symbols, whatever the organism studied; row order is not kept.

Column: 40101_2020_Article_242.nxml--Primer_name
Caption: was performed using the A PIKORed 96 (ThermoFisher, USA) with primers (listed in Table **1**)  Primers used in this studyβ-actinIL-1IL-2IL-6IL-18NOD1NOD2TNT-α
Genes (6): IL6 IL2 NOD2 NOD1 IL1B IL18
